Gene lists read by software from the paper's tables and supplementary files (Rummagene). Names were converted to human gene symbols, whatever the organism studied; row order is not kept.

Genes (95): ABCF1 AKAP12 ALCAM ANKRD33B B4GALT4 BCAT1 BMP6 BTG1 C1orf74 CALD1 CDCP1 CLIC4 CRCT1 DKK1 DNAJC3 DNM1L DUS1L DYSF EDN1 EFNB2 EGLN1 EMP1 ERO1A ERRFI1 F3 GAS2L1 GDNF GOLM1 GUSB HK2 IDI1 IGFL1 INSIG2 IRF6 ITGA3 ITSN2 JUN KCP KDM6A KISS1 KLF7 LDHA LEPROTL1 MACC1 MARCKS MORF4L2 MT1E MYO5B N4BP2L2 NID2 NMB NUS1 OCLN OSMR P4HA1 PANX1 PARD6B PDE8A PDK1 PGK1 PLOD2 POLR1B POLR2A PPP1R3B PRSS22 PSTPIP2 RAP2B RASSF3 RPLP0 SDHA SERINC5 SERPINB5 SESTD1 SH3KBP1 SLC9A2 SMCHD1 SNX13 SNX9 SOX4 SPOCD1 STARD4 STC1 TACSTD2 TARS3 TBP TFRC TMED5 TMEM45A TNFRSF10D TOR1AIP2 TPBG TPM4 TRIM58 XPO1 ZBTB1
Column: mmc3.xlsx-2A_NS_development_geneset-Datafile_2A_77-gene_NanoString_development_gene_set_C2559

Genes (96): ABCF1 AKAP12 ALCAM ANKRD33B B4GALT4 BCAT1 BMP6 BTG1 C1orf74 CALD1 CDCP1 CLIC4 CRCT1 DKK1 DNAJC3 DNM1L DUS1L DYSF EDN1 EFNB2 EGLN1 EMP1 ERO1A ERRFI1 F3 GAS2L1 GDNF GOLM1 GUSB HK2 IDI1 IGFL1 INSIG2 IRF6 ITGA3 ITSN2 JUN KCP KDM6A KISS1 KLF7 LDHA LEPROTL1 MACC1 MARCKS MORF4L2 MT1E MYO5B N4BP2L2 NID2 NMB NUS1 OCLN ODR4 OSMR P4HA1 PANX1 PARD6B PDE8A PDK1 PGK1 PLOD2 POLR1B POLR2A PPP1R3B PRSS22 PSTPIP2 RAP2B RASSF3 RPLP0 SDHA SERINC5 SERPINB5 SESTD1 SH3KBP1 SLC9A2 SMCHD1 SNX13 SNX9 SOX4 SPOCD1 STARD4 STC1 TACSTD2 TARS3 TBP TFRC TMED5 TMEM45A TNFRSF10D TOR1AIP2 TPBG TPM4 TRIM58 XPO1 ZBTB1
Column: mmc3.xlsx-2A_NS_development_geneset-Unnamed_2

Genes (96): ABCF1 ADRB1 AKAP12 ALPK3 ANKRD22 ANKRD37 ARMCX4 B4GALT4 BMI1 BMP6 C1orf74 CACNG6 CCDC66 CCNG2 CEMIP CH25H CLIC4 CRCT1 CTF1 CYP26B1 DDIT4 DEPP1 DKK1 DMBT1 DUS1L DYSF EFNB2 ERO1A ERRFI1 F3 FAXDC2 FBXL5 FCF1 GAS2L1 GPR17 GUSB HAGHL HIF1A IFNK IFNL2 IGFBP3 IGFL1 IL1R2 IRF6 ITSN2 KDM3A KIFC2 KIRREL2 KISS1 KLF7 LDHA LOXL2 MACC1 MT-ND4 MT1E NDRG1 NEDD9 NEURL1B NOXA1 P4HA1 PDK1 PDZD7 PLA2G4A PLAC8 PLCXD3 PLOD2 POLR1B POLR2A PPIL3 PRDM1 PRKCA PRR22 PRRT3 PWP2 RASAL1 RNF223 ROR2 RPLP0 RPS6 RSBN1 SCARF1 SDHA SERPINB5 SESTD1 SLC1A6 SLC2A3 SPOCD1 STC1 TBP TCIRG1 TFRC TMEM45A TPM4 TRIM2 VPS13B WNT4
Column: mmc4.xlsx-3D_96_NS_plexset_genes-Unnamed_1

Genes (94): ABCF1 ADRB1 AKAP12 ALPK3 ANKRD22 ANKRD37 ARMCX4 B4GALT4 BMI1 BMP6 C1orf74 CACNG6 CCDC66 CCNG2 CEMIP CH25H CLIC4 CRCT1 CTF1 CYP26B1 DDIT4 DEPP1 DKK1 DMBT1 DUS1L DYSF EFNB2 ERO1A ERRFI1 F3 FAXDC2 FBXL5 FCF1 GAS2L1 GPR17 GUSB HAGHL HIF1A IFNK IFNL2 IGFBP3 IGFL1 IL1R2 IRF6 ITSN2 KDM3A KIFC2 KIRREL2 KISS1 KLF7 LOXL2 MACC1 MT-ND4 MT1E NDRG1 NEDD9 NEURL1B NOXA1 P4HA1 PDK1 PDZD7 PLA2G4A PLAC8 PLCXD3 PLOD2 POLR1B POLR2A PPIL3 PRDM1 PRKCA PRR22 PRRT3 PWP2 RASAL1 RNF223 ROR2 RPS6 RSBN1 SCARF1 SDHA SERPINB5 SESTD1 SLC1A6 SLC2A3 SPOCD1 STC1 TBP TCIRG1 TFRC TMEM45A TPM4 TRIM2 VPS13B WNT4
Column: mmc5.xlsx-4C_NSPS_data_80_sample_test_set-Datafile_4C_NS_Plexset_data_for_80-sample_test_set; mmc5.xlsx-4C_NSPS_data_80_sample_test_set-Unnamed_27; mmc5.xlsx-4D_NSPS_data_97_sample_training-Datafile_4D_NS_Plexset_data_for_97-sample_training_set; mmc5.xlsx-4D_NSPS_data_97_sample_training-Unnamed_26; mmc5.xlsx-4G_NSPS_data_train_dev_sampl-Dataset_4G_PS_data_for_all_development_samples

Genes (14): ALPK3 ANKRD37 BMP6 CTF1 DYSF FBXL5 IGFBP3 IL1R2 KIFC2 KLF7 NDRG1 NOXA1 POLR2A PPIL3
Column: mmc5.xlsx-4E_M3_and_M4_model_features-Unnamed_1

Genes (89): ABCF1 ADRB1 AKAP12 ALPK3 ANKRD22 ANKRD37 ARMCX4 B4GALT4 BMI1 BMP6 C1orf74 CACNG6 CCDC66 CCNG2 CEMIP CH25H CLIC4 CRCT1 CTF1 CYP26B1 DDIT4 DEPP1 DKK1 DMBT1 DUS1L DYSF EFNB2 ERO1A ERRFI1 F3 FAXDC2 FBXL5 FCF1 GAS2L1 GUSB HIF1A IFNK IFNL2 IGFBP3 IGFL1 IL1R2 IRF6 ITSN2 KDM3A KIFC2 KIRREL2 KISS1 KLF7 LOXL2 MACC1 MT-ND4 MT1E NDRG1 NEDD9 NEURL1B NOXA1 P4HA1 PDK1 PDZD7 PLA2G4A PLAC8 PLCXD3 PLOD2 POLR1B POLR2A PPIL3 PRDM1 PRKCA PRR22 PRRT3 PWP2 RASAL1 RNF223 ROR2 RSBN1 SDHA SERPINB5 SESTD1 SLC1A6 SLC2A3 SPOCD1 STC1 TCIRG1 TFRC TMEM45A TPM4 TRIM2 VPS13B WNT4
Column: mmc5.xlsx-4F_NSPS_code_set_lot_miscalibn-Unnamed_3

Paper: PMC12359244
